Paper: PMC11940482
Gene lists read by software from the paper's tables and supplementary files (Rummagene). Names were converted to human gene symbols, whatever the organism studied; row order is not kept.

Column: cancers-17-01010.nxml-Table_2-Gene_Name
Genes (39): NMNAT2, NVL, PLCE1, SERPINA10, MSH6, ZNF541, CAMLG, CTNNA2, MCEMP1, NPHS1, NAA30, SON, DTX2, PARD3B, SYNJ1, AZGP1, ZNF704, RANGAP1, HBB, RECQL5, PDLIM3, NACA, RHAG, ZNF224, DIDO1, NBR1, OTUD7B, DNAH10, CHD4, MACF1, TTC24, ZC2HC1A, BAZ1B, SLC26A5, NBL1, COL25A1, ADCY1, HGF, SLC12A1
